Paper: PMC10093060
Source: Rummagene, which extracts columns of genes from supplementary tables. Genes are given as human symbols even where the study used another organism, and not in the table's order.

Column: animals-13-01175.nxml--Gene
Caption: (35 cycles; denaturation at 95 °C for 15 s, annealing at temperatures indicated in **Table 1**)  List of primers for tissue-specific mRNA in dogsOPNOSXFABP4PPARɣACANCOL2A1GAPDHB2M
Genes (6): ACAN B2M COL2A1 FABP4 GAPDH SPP1
